Paper: PMC11609619
Gene lists read by software from the paper's tables and supplementary files (Rummagene). Names were converted to human gene symbols, whatever the organism studied; row order is not kept.

Column: RA-014-D4RA07579J.nxml--Unnamed_1
Genes (5): C5, C3, C2, C6, C4A
